Gene lists read by software from the paper's tables and supplementary files (Rummagene). Names were converted to human gene symbols, whatever the organism studied; row order is not kept.

Genes (20): ACE, ACVR2B, GIMAP1, HCK, HRC, KCNA7, LAMA1, LHB, LIMS2, MRC2, MYO7B, NTF4, NTRK2, PDE10A, PTGIS, PYGM, PYY, SCN7A, STAC, THEMIS2
Column: animals-11-01268.nxml--Neighboring_Gene_Name
Caption: yellow panel. Three of these nearby genes were also identified as DEGs in MFP (**Table 1**)  Differentially expressed lincRNAs’ (DELs’) neighbored DEGs in PAR and MFPACVR2BLAMA1LOC100847119PYGMHRCTHEMIS2LIMS2STACPDE10AHCKNTRK2MRC2KCNA7PTGISSCN7AACELHBMYO7BGIMAP1PYYNTF4

Paper: PMC8145500
